Paper: PMC3681179
Source: Rummagene, which extracts columns of genes from supplementary tables. Genes are given as human symbols even where the study used another organism, and not in the table's order.

Column: tacg-4-067.nxml--Locus
Caption: this paper we discuss the most important genes relevant to Parkinson’s disease (listed in **Table 1**)  Summary of genes and loci underlying Parkinson’s diseaseSNCAParkinUnknownUCHL1PINK1DJ1LRRK2ATP13 A2GIGYF2HTRA2PLA2G6FBXO7GAKHLAEIF4G1GBAMAPTBST1
Genes (12): PRKN UCHL1 FBXO7 LRRK2 PINK1 PLA2G6 VPS35 PARK7 ATP13A2 HTRA2 GIGYF2 EIF4G1

Column: tacg-4-067.nxml--Gene
Genes (14): PARK7 FBXO7 MAPT PLA2G6 UCHL1 BST1 SNCA GBA1 HTRA2 GIGYF2 PINK1 GAK LRRK2 EIF4G1
